Paper: PMC9395525 (part 4 of 4)
Source: Rummagene, which extracts columns of genes from supplementary tables. Genes are given as human symbols even where the study used another organism, and not in the table's order.

Column: 41467_2022_32691_MOESM4_ESM.xlsx-sfig_6e_naturalIELs_signature-X; 41467_2022_32691_MOESM4_ESM.xlsx-sfig_6e_naturalIELs_signature-gene
Caption: of the ‘Seurat’ pipeline30 to identify cell type-specific transcripts distinguishing each cell population (Fig. **1**)  Supplementary Data 1
Genes (1312): PREPL, ILF2, ZNHIT6, FASTK, IQGAP1, MED19, MYO1E, PHF20L1, NARS1, MMUT, UTP18, KLHL8, TYROBP, NAT1, PAQR5, CALU, LPAR6, FEM1B, TYW1, OTULINL, BIVM, ZBTB11, USP40, CHKA, ZMPSTE24, UBXN4, TRA2B, ARMC2, TBCA, AGO3, KDM4A, MGAT3, ZNF280D, ATP10D, FAM13A, CDC42, VPS13A, SLAMF6, CCNT1, SMARCC2, MED14, CNOT6L, PTP4A1, LYRM7, GPR34, MAFF, PTMS, DNTTIP1, ZNF649, TSPYL2, PID1, OSTM1, PHYKPL, B4GALT6, MDN1, ATF6, TGFBR1, NLRP2, FNDC3B, CDKN1B, HNRNPD, GALNT2, ZBTB38, PMM2, MAP7D3, MTM1, PITPNA, ZNF675, ALOX5AP, EMC2, UBR3, GCNA, PARD3B, MAP4K5, ZNF737, MUC13, ALDH7A1, FBXL17, TOPBP1, PHRF1, PREX1, COPA, MED20, GABPB1, DOCK10, RRAGA, RRM1, NAP1L4, PRPF40A, TPP2, MORF4L2, PDS5A, CCR1, MPIG6B, ZNF736, RBM5, ZIK1, ABCB1, ADPRH, ZNF140, CD151, ACTR2, HSBP1, AVL9, GALE, INPP4A, UTP11, CDKN2A, GAS7, PARP2, LYSMD3, CEBPD, MYSM1, ZNF480, ZNF154, UBASH3B, IRF2, ZNF721, TOP1MT, CASP10, ARID3A, MANEA, ZNF585A, ZKSCAN1, TSTD2, PAWR, SLC49A4, ZNF124, ZNF22, HACD4, SF3B2, GYG1, LDLRAD4, LNPK, BCAR3, FRAT2, TMEM126B, ADO, WEE1, FKBP3, XRCC5, MIDN, CGRRF1, TMEM223, MAT2A, PLEKHA1, SAMD9, BUB3, ABI3, ZNF525, ENTPD7, GARNL3, ZNF134, ZNF518A, FGFR1OP2, GCNT1, MBD5, ADRB1, DDX6, DUSP6, SP4, CD7, SLC30A4, TCP1, ZNF805, GRK6, SRGAP3, ABCA8, GGPS1, EPCAM, IFNAR1, AADAC, RAB9B, GNLY, CUL2, NUFIP2, TATDN1, SLC71A2, OAT, VDAC1, DNTTIP2, TMCC3, DCAF7, ARL2BP, BEND4, RBM7, BAZ2B, STARD3NL, LCT, TIAL1, COX18, MBP, SSH1, GIMAP6, LRRC25, MR1, CSTF2T, GABPA, XRN1, ZNF708, PTK2B, METTL15, GPR18, PAX5, NEK1, PPM1B, ABCA1, EIF3A, PNPLA4, KMT5B, VPS8, UVRAG, NASP, CD160, ABHD3, MCL1, CACNA1A, MED23, HIP1, HTATSF1, APOB, TNFSF15, LRRC1, MYLIP, STK17A, HENMT1, MSL2, SEC62, NR2C2, KIFAP3, TPCN2, BCKDHB, GPR82, ABHD1, CITED2, MAP3K8, NIFK, C1GALT1, RANBP17, TXNIP, TSN, ZNF461, ZNF827, GSN, GLOD4, SH3YL1, FAM107B, RBM42, ZDHHC23, HERC4, CLDN7, ZNF8, HDLBP, RASSF1, RUNX3, WIZ, EIF2AK1, LARGE1, KCTD5, SYK, LCORL, PLEKHF1, CMTM6, LCP2, RCC2, EFR3A, SH2D2A, RB1, FES, EFHC1, PCID2, KHSRP, FURIN, CLEC2B, ZNF772, GTPBP4, ENTPD1, HNRNPA0, ELK4, JARID2, UBLCP1, GIMAP8, NXT1, RNF130, FAM3C, SPECC1, RABGGTB, TXNDC9, ZNF512, TIGIT, ZNF426, THUMPD2, MPHOSPH9, EPB41L4A, ZNF419, RAB21, LACC1, GREM1, BTG1, SHE, ATP5F1C, TET2, FAR1, RNF125, SGK1, PCNA, IDH1, ZNF14, PABPC1, ZNF641, ZNF606, MAP3K7, SLC25A53, ZNF362, UBE2D3, GFM1, CDK5R1, ABHD15, CELF2, PRDX3, SYTL2, CNTLN, ATP6V1H, ZNF207, HAUS2, TMEM65, YIPF4, SLC27A1, SLC23A2, PCMTD1, TRAPPC4, POLR1A, COQ2, CCPG1, SNX13, ZBTB16, CREG1, CHPT1, ELOVL6, KGD4, OFD1, ATL3, METAP2, SOCS1, ESCO1, PDE4B, SPATA6, ZNF24, SLC25A36, PABIR1, GNPTAB, SPIN4, TDRD3, PRF1, POC5, ATN1, KRT86, SESTD1, ZNF557, TMEM168, CRIM1, TBC1D31, ELP6, ELF4, POLD3, ZNF664, NBEAL1, TMEM167A, SH2D1B, GSK3A, RNF139, CD63, ZNF300, SYNGR1, METTL9, REG3A, TRIM44, TSR1, ZBED1, DHX32, L3MBTL1, FCRL2, AP1G1, GFI1, S1PR3, CA10, GALNT3, MOSMO, NHLRC2, FABP1, RNASEH2B, APOA4, RIOK1, TULP3, USP10, ATP8A1, SLFN12L, CD247, RBM39, SNAPC2, CD164, TRAPPC11, CCDC91, RSRP1, PWWP2A, RALGPS1, PIGS, EIF5, VDAC3, HSPBAP1, PSEN1, ZNG1A, NR4A1, RBM12, UBC, PRDX5, FECH, PUM2, ABCB10, ZNF274, SIGLEC7, PEX1, LRAT, PPM1L, LAMTOR5, LRP11, FCRL1, PHTF1, PHAX, ALDOB, RAB14, RBMS3, SAMD4A, NIPSNAP2, CPAP, FAM199X, ZCCHC3, SLC18B1, APPBP2, KLHL23, CCNG2, RAB1B, MOCS2, FASLG, JAK1, ZNF677, DNAH14, GEM, SOCS7, CD38, PRP4K, FBP1, HNRNPH2, G6PC3, ST13, WDR82, WWC2, NLRC3, CDKN2AIP, PSME3, MFF, TMEM80, NAMPT, EIF5B, PCGF5, CD101, AGO2, HEG1, ARHGAP9, LRIG2, SLC46A1, PRKAG2, ZFP36L2, ABHD10, SERBP1, ZNF439, UHMK1, DGKD, WIPF1, ZNF260, HEATR5A, CLK4, TUG1, ATP8B4, FBXO22, TMEM185B, ACTN4, KMT2E, VIL1, MRGBP, MRE11, SLC26A3, TTC14, CAPZA1, ATXN1L, SEC23A, IPCEF1, EIF3J, ASTE1, VSIG4, ZNF248, CCL28, BACH1, PRKCH, ANPEP, ZNF599, YBX1, IRAG2, CLP1, BLOC1S2, VPS41, BIRC6, DTX3L, NRAS, ZNF717, PLOD1, MARCHF3, PSMA1, QNG1, TOPORS, CYP3A4, AP3M1, P2RX4, PCIF1, SERPINE2, FBXO45, USP38, OXA1L, CDIN1, SLC8A3, NSFL1C, DHRSX, SCLT1, ARPC2, ZNF43, ZNF175, CCAR2, DDHD2, FBXO9, GSE1, LSM1, NAA30, CCNG1, MEX3C, GIMAP7, RANBP2, ERGIC1, P2RY10, CD99L2, SASH3, SPRYD7, SAMD9L, MINPP1, TTN, SPRY1, ID2, VPS26A, SERPINI1, TXK, STK17B, ZBED5, PLCL2, ME2, LNPEP, GRIN2B, DDX59, OTUD5, B3GALT6, ADARB1, SYCP3, SPTSSA, SESN3, ZNF189, DNAJA4, MTERF3, TRIM32, ITPK1, CRTC3, MKLN1, PTGDR, PDK4, PLCXD2, CDK7, PPP2R5E, PTBP3, PCF11, ACO2, SEMA6D, ADAMTS17, MMADHC, NF1, ZC3H14, CD69, PNRC2, CPEB3, HSPA6, LATS2, DPM1, TRIO, ATP13A3, ADGRG6, DTWD2, TNFSF14, SEC11A, SURF4, PLAGL1, TMEM135, ACTR10, ZFP36L1, PPDPF, ZSCAN26, TENT4A, CTNNB1, FANCF, MCPH1, MYBL1, LIMS1, MTARC2, CCT3, GZMK, ZBTB1, STRAP, PDE4A, SET, ZNF506, INPP5B, SEPTIN7, NUCLEOLIN, JAKMIP2, FCER1G, DHRS7, PELO, YWHAQ, WDR36, PDS5B, KRR1, PIM1, SMIM24, CERS6, SLC22A15, YTHDF3, ARHGEF12, ZNF383, FYTTD1, PLCG2, THADA, PRR5L, CDIP1, DLL1, RPS19BP1, C1R, IDI1, HNRNPA3, ANAPC1, SLC8A1, ATG12, TRAF5, HERC1, NARF, PAFAH1B1, LAYN, SRSF3, MAP3K13, CAPG, CHN2, FOSL2, OTUD1, DYNLT1, DNAJC14, TSG101, USF3, COPS6, ZNF326, TPP1, UCK2, MRPL32, CXCL14, PON2, ADAP2, TM2D2, MYCL, FEZ2, SLC14A1, HNRNPH3, RMI1, ABCG2, PRXL2A, PPP4R3A, CD81, AGPS, PTPN12, NAA50, CCDC50, GADD45B, CDH17, TCEAL8, TMEM220, CAMK2D, ZNF217, DIPK2A, PDGFD, WDR44, SULT1B1, FAM171A1, KDM2A, MAP4K3, TNFAIP3, SYNPO, NEDD9, PTPN6, KIF18A, JADE1, SPART, MACF1, LYRM2, SYAP1, ATP10A, GOLIM4, GRAMD2B, CEBPZ, ETF1, TLR6, RHOT1, DNAJB4, EIF4EBP2, FANCL, PCM1, RAB11FIP1, ATMIN, RPP38, MRPL58, TRIM2, TAGAP, TFB2M, ZNF347, ZNF26, POGK, ATP6V1E2, PGPEP1, TM7SF3, PPIG, SLFN13, BCL2A1, FXN, BTBD1, PTPN22, SRGN, IL18RAP, EGR3, SLC2A10, KLF6, EDRF1, ARHGEF3, BTG2, ZNF174, ANGEL2, DCXR, DEFA5, COPS4, KLRC4-KLRK1, HNRNPA2B1, SEPTIN8, GPR55, RAC2, SHPRH, PRDM15, HSPA8, NUDT4, NFE2L2, MCCC1, NEK4, PIM2, CMIP, CEBPZOS, SLC2A13, CCDC141, TYW3, HSP90AB1, DKC1, BZW1, PSD4, SLC12A6, IKZF3, RC3H2, ELF1, DPY19L2, TMEM68, IFI16, PDCD4, BMPR1A, TIMM21, SCCPDH, NBPF11, CNKSR2, VPS4B, ITPR2, TMEM267, NR4A2, THAP5, PSMC3IP, SPINDOC, IRF4, PLEKHA2, IFIT2, GALNT1, LMBRD2, CBX3, SIAH1, TXLNA, CMTR2, ZNF141, PDP1, GARRE1, CASD1, LDB2, RPE, ATP5PB, TRPM7, MOB1B, RPS27L, ZNF441, ZSCAN30, BEX4, ENPP5, NSMCE3, CEP152, CTNND1, ITGAE, CDK8, PPFIBP2, G3BP2, MPHOSPH10, PREP, SELENOT, TRIM65, PHYH, HIPK3, FOXN3, SPATS2, MFSD1, ZNF844, DDX3Y, CCDC122, CYRIB, VIRMA, C3AR1, NUCKS1, TULP4, EDEM1, AP4E1, RNPEP, PMP22, PCBP2, ASF1A, INPP5D, ZDHHC20, TZMP1, RBM4B, USP47, NAA20, HLCS, FASTKD5, SLC25A5, MICU3, ENPEP, ARF6, PELI2, IQCB1, C17orf78, UBE2Q2, ZCCHC7, C14orf119, ZMIZ1, YWHAE, ZNF626, MYO6, PIP4K2A, U2SURP, ZNF354B, NPM1, ASXL2, ADAM28, RHOH, ZNF623, GOPC, SIRT3, C2CD2, HECTD1, RBM47, ZNF529, PNRC1, PRDM11, ZBTB4, MED7, JMJD8, TGDS, RHOQ, OSBPL3, ARHGAP6, BCLAF1, OSGEPL1, LRTM3, SCYL3, FCRL4, GSTP1, MTMR10, ZNF595, CUL4A, PPP1R3E, PSMD4, GMDS, SCYL2, RHOB, OXR1, CAPN12, PRKAR2B, BRD2, ELL2, CDK19, DDX18, SLA, CBLB, SLK, CNOT7, IARS2, SACM1L, FAM120AOS, DOK3, DR1, ADCY3, ZNF587, MBNL3, MSH3, PCTP, LRRK2, EPRS1, CXXC5, RGL1, TRIM11, SIRT5, NAPEPLD, MGAT1, YY1AP1, HIPK2, TOGARAM2, CCT4, AAMP, TRIM59, CYTIP, LTV1, ABCA10, WDR41, SEC14L1, DOCK5, VMA22, GSR, SRSF7, TTC28, CDK6, FGD4, KIR2DL4, TSLIG3B, ZNF562, GORASP1, MNAT1, SYTL3, RBBP4, SUB1, NMUR1, ZNF146, ZFP1, PPM1A, CCNK, WDR35, SMUG1, GPAM, PPARA, FAM43A, FLI1, COMMD8, PHF14, PLD1, ITGA1, NTAQ1, ECH1, NOL11, IRF1, YWHAG, RBBP6, HMGN3, ZFC3H1, UACA, ZSCAN9, TOX, ZNF107, CKAP2, PIK3CD, SLC30A9, CA13, TMEM170B, DZIP3, GFOD1, RMP64, THUMPD1, ANKRD13A, PLPP1, TCEAL4, HOPX, RALGAPA2, MASTL, YES1, PSMD12, VPS13C, P2RY1, TBCEL, ZZZ3, DENND1B, HMGCS1, RNF38, PPP1R16B, STAM2, INVS, IRF8, ZBTB37, NBR1, MRPS18B, KIZ, CDC42SE1, REPIN1, GUF1, HNRNPH1, SIPA1L2, AHCYL1, TMEM26, PHKB, CSTF3, TMPRSS15, ZBTB7A, P2RX7, PRRG3, ST7, RAB37, ZNF680, ESYT2, ZNF184, HYCC1, NOL8, PRKCA, TMEM140, DICER1, BMS1, SAMD4B, CDKN2C, TSPAN3, MAPK1, SLC38A2, SMC4, SLC25A39, SLFN5, MAP1LC3B, TOP2B, PCBP1, SMC2, VCPIP1, IFIT5, SRSF10, PPP1R9A, LRRCC1, RAB3GAP1, EEIG2, DBR1, ZNF319, EXOSC10, B3GNT7, ATAD5, MOAP1, MAN1C1, CLCN4, FDX1, ZNF66, RAB27A, SYNRG, ATF2, APLP2, MACC1, EPS8, SMPDL3A, PISD, PEX2, CHCHD4, DECR1, HOOK3, HAT1, MAT2B, TENT5A, ZBTB43, ZNF561, CAB39L, FUBP1, HDAC2, NHLRC3, ZDHHC14, CEP57, IL2RB, HTT, TNK2, DDIT4, POC1B, LPXN, KPNA4, FGR, GZMA, CCDC82, DCLRE1A, PPIP5K2, EMD, ZNF92, SNIP1, RBBP8, ZNF791, ZNF609, GPR68, LAT2, ZNF785, MSANTD4, PFDN1, ZNF12, NFIL3, ZC3H7B, CHST2, RAB8B, SLAMF7, TXNL1, ZFAND5, DAG1, ACTR8, SKAP2, SIKE1, PLEK, COPS2, FCRL3, OSBP2, TMX4, FBXO30, EIF4A2, RNF11, YTHDC2, MTAP, GMFB, RSBN1, ZNF431, SULT1A1, RNF135, MYH9, LAMTOR3, AIMP1, ZNF121, RNF13, TMEM106B, MOB1A, PRDM1, NEU3, FDFT1, ZNF718, ERICH1, DNMT3B, TMEM192, RECQL, RPAP3, PRKACB, HERC5, TAF7, ZNF614, OSTF1, ZNF566, CCND2, WDR26, TMEM209, PIK3R1, ZNF33A, RBM12B, PLXNA4, PRKAR1A, DEK, CRACR2B, TMX3, CCT2, ABL1, ABHD4, AP2A1, CKAP5, ZBTB10, SMAD5, SKAP1, PDE5A, MSI2, HLTF, PRELID2, USP28, MAK16, ENDOD1, RHOBTB3, SNX18, SOS2, HSH2D, TSPAN5, CCDC69, RAB33B, SEC14L6, KLHL5, XPO7, ADD1, TSPYL4, CRLS1, SYNCRIP, R3HDM1, CYP2C9, SLFN12, STARD4, GPD2, AOAH, RUVBL2, TCEA1, NFATC2IP, ZC3H13, CKS2, ARHGEF40, EIF4A3, KLHL9, HBS1L, CLNK, SLC16A14, OMA1, TMEM38B, ARPP19, ZBTB5, PPCS, ARL5B, LCP1, DSP, PPP1R18, RASA2, NCR1, PPP3CA, HS3ST3B1, ST8SIA4, SEL1L, CKLF, NECTIN3, GATM, TOX2, C5orf24, SPRY2, RCBTB2, TRIB2, TSPOAP1, LRIF1, MAML3, ZNF800, CDK13, SLCO3A1, SUGT1, ANKRD49, ING3, TOR1AIP1, ITGB1, ZDHHC21, ZNF549, ZNF395, TMEM87B, MCTP2, ACTR3, ARMC9, GLIPR1, ZNF627, FUS, C11orf58, ORC5, SNX27, ZNF37A, IKZF5, MTPAP, NEMF, SLC25A32, RAP2B, SMARCA2, GLO1, P4HA2, SRSF1, CFLAR, YPEL1, RLIG1, PCNX4, AKAP5, UCHL3, NIPSNAP3A, TCFL5, KLHL15, ARRDC3, CARF, WDFY1, IVNS1ABP, KCTD9, ZFP36, PRR3, HNRNPF, HSPA9, RPS6KA2, SMC3, HNRNPU, BLM, PTPN4
